Paper: PMC10002966
Gene lists read by software from the paper's tables and supplementary files (Rummagene). Names were converted to human gene symbols, whatever the organism studied; row order is not kept.

Column: ijms-24-04423.nxml--Classification
Caption: A (TFAM), variants were reported in POI, and their pathogenic roles were confirmed [219,220,221,222,223] (**Table 2**)  List of genes associated with POI (initiated via mitochondrial dysfunction) and their MOARMND1MT-CO1MRPS22CLPBTFAM
Genes (25): BMP15 LAT PSMC3IP ZSWIM7 MSH4 LHX8 STAG3 SOHLH2 MCM8 SOHLH1 MCM9 AMHR2 BMPR1B FIGLA VEGFA HSF2BP NOBOX EIF4ENIF1 PRIM1 BMPR1A GDF9 MEIOB SYCP2L DMC1 MSH5

Column: ijms-24-04423.nxml--Gene
Genes (5): CLPB MT-CO1 MRPS22 TFAM RMND1
